Source: Rummagene, which extracts columns of genes from supplementary tables. Genes are given as human symbols even where the study used another organism, and not in the table's order.

Genes (6): CD8A IL17F PTPRC IL17A KLRB1 CD4
Column: fimmu-16-1658325.nxml-Table_1-Live_Dead

Paper: PMC12660208
